Paper: PMC5677027
Source: Rummagene, which extracts columns of genes from supplementary tables. Genes are given as human symbols even where the study used another organism, and not in the table's order.

Column: 41598_2017_Article_15281.nxml--Unnamed_0
Caption: reference genes for the pooled/overall conditions were found to be PPIB and TBP (Table **3**)  Reference gene stability ranking for hPDL experiments on orthodontic tooth movement (compressive orthodontic force vs. untreated control), experiments on periodontitis (Agac, toxins/bacterial lysate vs. untreated control) and pooled/overall experimental conditions as calculated by the algorithms geNorm, NormFinder, comparative ΔCq and BestKeeperStability value (r)RNA18S5YWHAZRPL22TBPPPIBPOLR2ARPLP0EEF1A1GAPDH
Genes (8): POLR2A, EEF1A1, YWHAZ, GAPDH, RPL22, RPLP0, PPIB, TBP

Column: 41598_2017_Article_15281.nxml--Unnamed_1; 41598_2017_Article_15281.nxml--Unnamed_3; 41598_2017_Article_15281.nxml--Unnamed_5; 41598_2017_Article_15281.nxml--Unnamed_8
Genes (5): YWHAZ, EEF1A1, POLR2A, RPLP0, GAPDH

Column: 41598_2017_Article_15281.nxml--Unnamed_10
Genes (6): RPL22, EEF1A1, GAPDH, YWHAZ, RPLP0, POLR2A
